Source: Rummagene, which extracts columns of genes from supplementary tables. Genes are given as human symbols even where the study used another organism, and not in the table's order.

Genes (41): AKT1 AKT2 BRAF CCND1 CDK4 CDK6 CDKN2A DDR2 EGFR ERBB2 ERBB3 ESR1 FGF19 FGFR1 FGFR2 FGFR3 IDH1 KDR KIT KRAS MAP2K1 MAP2K4 MAP3K1 MDM2 MDM4 MET NF1 NOTCH3 NRAS NTRK1 NTRK3 PDGFRA PIK3CA PIK3R1 PTEN RB1 RET RICTOR ROS1 STK11 TSC1
Column: v1.xml-Table_2-Tumor_type

Paper: PMC6004235
